Paper: PMC10839360
Gene lists read by software from the paper's tables and supplementary files (Rummagene). Names were converted to human gene symbols, whatever the organism studied; row order is not kept.

Column: EPI4-9-439-s001.docx-0-Gene
Genes (19): ALG13, ARX, CACNA1A, CHD2, CLN3, DEPDC5, DYRK1A, GABRB3, MBD5, NPRL3, PCDH19, SCN1A, SCN2A, SLC6A1, SMC1A, STXBP1, SYNGAP1, TSC2, UBE3A
